Paper: PMC10213106
Source: Rummagene, which extracts columns of genes from supplementary tables. Genes are given as human symbols even where the study used another organism, and not in the table's order.

Column: mmc1.xlsx-Custom_Codeset_Targets-Identifier
Caption: Supplementary Material
Genes (32): LGR5 CEACAM4 CEACAM1 MUC2 SOX9 CD163 HPX NFE2L2 TFRC CYBRD1 CEACAM20 CEACAM5 EPAS1 TF SLC40A1 ERFE KITLG MRC1 MAP1LC3B DEFA6 HP CEACAM3 FUT2 FUT3 ACO1 ARG1 HAMP CUBN ALPI NLRP6 DEFA5 FUT1
